Gene lists read by software from the paper's tables and supplementary files (Rummagene). Names were converted to human gene symbols, whatever the organism studied; row order is not kept.

Genes (395): UBE2L6, FNBP1, MCAM, ESRRB, PMP22, FUCA1, ARIH2, COTL1, SCN9A, TMEM39B, SMARCD3, MKLN1, CEP43, LRG1, PLA2G4A, SPATA7, ZNF672, NAPG, SNAPC1, SPCS3, FMNL2, SUPT3H, TPBG, HEY1, GFOD1, SNX10, EED, SYK, PPOX, SSU72, HMGA2, CXCL2, MTF2, CLCA1, PSAT1, PPP3CA, ZNF616, JAG1, VPS13D, CD36, PRKCH, AP1S2, NR2F2, FGF13, PTPRC, COLEC11, FBXO42, AKR1C4, AVEN, AURKB, RELN, BAZ1A, ZNF85, IRAG2, PGAP4, MRPS16, NGDN, VCX3A, FPGT, SLC5A6, HPGD, TMEM120A, KIF1A, DCT, KCNJ8, DDHD1, APLP2, PAN3, MRPL16, ZFHX4, GHSR, NTS, MECP2, TOR3A, MBIP, CIPC, EPCAM, RPP25, DSTYK, WDR31, TRA, AMZ2, RPP40, TUBA1A, UBE2A, GLIPR2, ITGA4, SPTAN1, CBFA2T2, ENO2, YWHAB, MGAT2, LAPTM5, SNCA, TTC13, CDC42EP3, ENTPD3, EMILIN3, BTBD9, NSDHL, NETO2, FAM13B, PRPF18, TMEM53, CAVIN1, TMEM51, DXO, LCP1, CTBS, MEF2A, PLAGL1, G2E3, AKAP9, TMCO1, ARL4A, LILRB1, CHST3, HS2ST1, ZBTB5, RGS20, PIGC, SPARC, KIT, SLC38A6, PIWIL4, VCY, ANP32E, CRIM1, TCFL5, GRAP2, VPS13C, NR5A2, ZSCAN18, ZNF567, SERINC2, COBLL1, SCAI, GCA, IFITM3, DOCK8, ZDHHC17, PTPRR, SLC7A8, SLC24A1, VIL1, IGFBP4, ANTXR1, LAMA4, TET1, BTG2, C14orf119, ABCA8, HPCAL1, SSX3, VAMP7, YIPF2, ZNF462, MYCL, CTNNBIP1, ZNF626, MBD2, RBMS1, ENC1, GDI1, TM7SF2, FRG1, RAB4A, EIF2B2, ARMCX3, DACH1, SOX5, MAP7, TSPAN13, SCO1, FHL2, TMEM50A, SYTL4, ALG6, CTH, ABCB1, COX6B2, KLHL17, SPRY1, SAGE1, SLF1, IDH3G, CTDSPL, CSTA, SCAND3, AKR1E2, THNSL1, ATF3, FAM9A, AIG1, ACBD4, AURKC, SYNC, HDC, GTF2I, ZNF232, TRHDE, SPATS2L, SELPLG, LAMB1, ZNF354A, STRA6, ZNF627, SLC12A7, PLA2G12A, IL1R1, PANX1, UPF3B, GSPT2, SASH1, FYN, GSDME, LPXN, MAPK1IP1L, RCC1, RAB3IP, FOXN3, TUSC3, CENPL, NIN, DAPP1, CSRP1, MLKL, GON7, CHMP5, PPCS, S100A16, TRIM17, SLC35E4, HPRT1, PTBP2, DRAM2, IGF1, SLCO4C1, CD44, DLX4, BRINP3, TLE4, ENOX2, IFT38, LRRC4B, FAM9B, NXF2, C9orf40, C14orf39, CD24, CD2BP2, ZDHHC11, SERPINF1, TNFRSF21, L3HYPDH, NCOA3, FYB1, TENT5A, ARHGDIB, MS4A4A, ACOT7, CLDN7, SSX5, ADAMTS6, PALM2AKAP2, TAP1, ARL15, OSBPL6, MTCL1, TNFSF10, FAR2, RASSF5, CERS6, AIM2, CPXM1, PCNX4, ZFP36L1, AIFM2, TAF1A, CA1, ARHGAP15, MXI1, LRRC40, EGF, CD109, AKR1C3, UTP14C, ZNF350, TRMT2A, MOCS1, ASL, BAD, EIF2S2, CD99L2, NFYC, CASP4, ALOX12, PPM1E, KYNU, PSMA3, TRIM58, ZFAND6, RNF11, CCR10, TNFRSF9, RPIA, CD1D, C10orf71, HDGFL3, DNASE1L1, SFXN3, STARD9, WWC2, CHMP4C, ERI3, VMA12, CHCHD4, GULP1, RBBP5, PAK1, IFIH1, ST3GAL5, RLF, ZNF875, LRRC8C, ADTRP, CCDC50, FUNDC2, VCY1B, OAF, ODAM, FAM50A, RRP15, ARHGAP25, PLGRKT, ELOVL7, CDCA7L, LRP8, WDR53, PTX3, LPCAT1, HYAL1, RPF1, ACSS2, CYB561A3, ADM, ATRX, NFKBIZ, MEIS1, INPP1, TEX9, HDAC8, TCEAL4, FAM171A1, TOX4, KCNMB4, ATP6V1D, ZPR1, ACSL3, CLTCL1, SPRY2, CASP9, SLC22A4, TNFAIP2, PANK3, HSPB3, KRT19, DAB2, DHRS2, RAB32, SESN2, SLC22A23, STAT5A, DNAAF9, TMOD1, ECI2, HMGCL, PAX1, NEIL1, FHL1, ZNF527, SLC10A4, OPN3, ASB9, ZNF420, UBE2E3, FAM86B1, TNFSF9, GAD1, KCNN4, NLN, RNASET2, CYB5A, NME7, PCDH10
Column: bcj201132x1.xls-Supplementary_Table_1-Symbol
Caption: Click here for additional data file

Genes (364): CDC42EP3, GFOD1, ACSL3, IFT38, SCAI, TRHDE, RGS20, TRIM58, NTS, AURKC, TNFSF10, GHSR, UBE2E3, MXI1, FRG1, NR5A2, ZNF567, DCT, PCED1B, LAPTM5, BRINP3, DAPP1, KCNMB4, FAM111A, AVEN, CSTA, CCR6, RPIA, CD36, ZPR1, PANK3, ZNF420, ENOX2, MYL12A, MLKL, TET1, RNASET2, KRT19, PTBP2, CHMP4C, ZNF354A, CCDC50, CIPC, ARHGAP15, EPCAM, PANX1, TAP1, WWC2, WDR31, PAK1, RBMS1, DHRS2, IFIH1, S100A16, PPP3CA, ASB9, UBE2A, SLC38A6, SLC22A4, TMEM120A, CCR10, PIGC, ENTPD3, TENT5A, RAB3IP, CD1D, SNAPC1, HPGD, COTL1, HYAL1, SPATA7, NAPG, CT55, JAG1, CRIM1, RLF, PSAT1, RRP15, CA1, G2E3, ABCA8, CHMP5, NETO2, ARIH2, SNX10, ST3GAL5, ARHGAP25, PLAGL1, RPP40, FUCA1, ZNF672, FAM13B, UPF3B, PPCS, ARL4A, KCNN4, SAGE1, SYNC, VAMP7, NR2F2, LRRC8C, TLE4, ARL15, COX6B2, PAN3, RNF11, ZNF714, MCAM, ARHGDIB, GSDME, ZNF462, EIF2S2, BAZ1A, PLGRKT, DEPDC7, CLTCL1, RCC1, TNFAIP2, PIWIL4, TNNI3K, DSTYK, SSX7, KLHL17, TUSC3, SLC35E4, TMEM39B, PRPF18, ZFP36L1, ATP6V1D, ABCB1, COLEC11, ARMCX3, CASP4, CD44, MTF2, DCAF16, TNFRSF9, RBBP5, ZNF232, EED, AMZ2, TCFL5, VPS13C, ATF3, SCO1, BAD, EIF2B2, YWHAB, ODAM, SERPINF1, FAM9B, RAB4A, AKAP9, CTNNBIP1, CHCHD4, C5orf24, RPF1, PMP22, CSRP1, CSTPP1, TMOD1, C9orf40, FAR2, GRAP2, HSPB3, FHL2, GPX8, IRAG2, PALM2AKAP2, IGFBP4, ZFAND6, LAMB1, PSMA3, ZNF875, APLP2, TMEM53, CTDSPL, SCN9A, STARD9, HDC, AKR1C4, HDGFL3, TTC13, C14orf119, PAX1, SLC10A4, VIL1, SPRY1, NLN, SERINC2, MOCS1, SPTAN1, TOR3A, PTPRC, ZNF527, NME7, LCP1, TEX9, NFKBIZ, MRPS16, SPATS2L, PGAP4, STRA6, TNFRSF21, FAM9A, TMCO1, KCNJ8, RELN, SLCO4C1, PATL1, SLC12A7, FBXO42, TREX2, FUNDC2, CYB561A3, SYK, DOCK8, ENO2, VPS13D, TNFSF9, ACOT7, THNSL1, ALG6, LRRC40, UBE2L6, COBLL1, SLF1, AURKB, SYTL4, MEIS1, DDHD1, GCA, PRKCH, SMARCD3, GON7, SSU72, HDAC8, HS2ST1, ACSS2, AIM2, MKLN1, MEF2A, FYB1, CD109, ADTRP, SRGN, NIN, PLA2G4A, CPXM1, OGFOD3, STAT5A, TOX4, ZNF770, ENC1, EMILIN3, MRPL16, ALOX12, SNCA, FHL1, L3HYPDH, TAFAZZIN, SASH1, PTX3, GSPT2, HPRT1, TEX19, GAD1, MS4A4A, OPN3, HMGCL, FMNL2, ZBTB5, TM7SF2, TRIM17, SPG11, AIG1, LPCAT1, AMN1, CLDN7, CDCA7L, PLA2G12A, AKR1E2, DAB2, C14orf39, ZSCAN18, TCEAL4, MBD2, FYN, CTBS, FGF13, ACBD4, CERS6, SPCS3, HPCAL1, CBFA2T2, SOX5, TUBA1A, GULP1, DNASE1L1, ZDHHC17, CD2BP2, RAB32, TMEM51, SUPT3H, TOP6BL, SMIM14, CYB5A, IL1R1, SESN2, ADM, TRMT2A, SLC5A6, SLC7A8, PCNX4, SPARC, INPP1, FOXN3, YIPF2, MCUB, ZNF85, LPXN, CTH, OSBPL6, ANTXR1, PPOX, CLCA1, SPRY2, FAM50A, NFYC, HEY1, AP1S2, MTCL1, ZNF627, CASP9, LRG1, TMEM50A, NGDN, IDH3G, AIFM2, MGAT2, ERI3, LRP8, IGF1, CAVIN1, MECP2, C3orf62, NEIL1, DLX4, KRCC1, PTPRR, MAP7, WDR53, MBIP, TPBG, LAMA4, GLIPR2, SFXN3, KYNU, ECI2, PPM1E, BTG2, GK5, NSDHL, TSPAN13
Column: bcj201132x1.xls-Supplementary_Table_1-Ensembl_GeneID
Caption: Click here for additional data file

Genes (6): FYN, AURKC, BTK, SYK, YES1, GAPDH
Column: bcj201132a.nxml--Gene
Caption: the ΔΔCT method. The sequence information of primers used for RT-qPCR is available in **Table 1**  Primers for RT-qPCRAURKCBTKFYNSYKYES1GAPDH

Paper: PMC3255246
